Paper: PMC3535722
Gene lists read by software from the paper's tables and supplementary files (Rummagene). Names were converted to human gene symbols, whatever the organism studied; row order is not kept.

Column: 1471-2164-13-S8-S2.nxml--Gene_symbol
Caption: goal, we conducted gene-based GWA analysis using the MGS dataset and the VEGAS method [3**4**]  Association of differentially expressed genes with schizophreniaLYNHLA-DRB1SAMHD1SELLS100A8CEBPDALDOACTSSNRGNHLA-DRAC1orf38TRIM8NKG7MCL1FCN1TYROBPDDIT4FCGR3BLTA4HITM2BHSPA5
Genes (21): ALDOA CEBPD CTSS DDIT4 FCGR3B FCN1 HLA-DRA HLA-DRB1 HSPA5 ITM2B LTA4H LYN MCL1 NKG7 NRGN S100A8 SAMHD1 SELL THEMIS2 TRIM8 TYROBP
